Source: Rummagene, which extracts columns of genes from supplementary tables. Genes are given as human symbols even where the study used another organism, and not in the table's order.

Genes (67): ANKRD26 ARHGEF10 BBS1 BRAF BRCA2 CCDC85B CDC14A CDC14B CDK1 CENPF CEP164 CEP57 CEP83 CEP95 CHUK CNTLN CSPP1 CTTN DCAF12 DNAJB1 E2F1 EIF3A GNAI1 GNAI2 HMMR HOOK2 IFFO2 IGFBP4 IQCB1 JTB KIF11 LCK LIMK1 LZTS2 MAEA MAPK8 MCPH1 MDM2 MZT1 NDRG1 NPM1 NUF2 PCID2 PIN1 PRKCI PTK2B PTTG1 REC8 RGCC RPL41 RPS27 S1PR5 SAC3D1 SAV1 SAXO6 SLC16A1 SMC3 SOCS1 SPICE1 STAT5A TFAM TNKS2 TOPORS TUBA1A USP2 VAC14 WRN
Column: 41598_2025_99419_MOESM1_ESM.xlsx-Sheet1-Supplementary_Table1_-_The_67_CTRGs_linked_with_prognosis_screened_by_univariate_cox_regression_analysis

Genes (43): ACTA2 ALOX5AP ANPEP C2 C3AR1 CADM1 CCL2 CD14 CD163 CD209 CD53 CD82 CFI COL11A2 COL13A1 CSF1 CSF1R CYBB EVI2B F13A1 FCER1G FERMT3 FPR1 GAL GNA15 ITGAM LAIR1 LAPTM5 LPAR3 LPAR5 MRC1 NCF4 NCR3LG1 RNASE1 RNASE6 SELPLG SPI1 STAB1 TNFRSF11B TYROBP VAMP8 VSIG4 WNT11
Column: 41598_2025_99419_MOESM2_ESM.csv--Unnamed_1

Paper: PMC12081908
